Paper: PMC9493131
Source: Rummagene, which extracts columns of genes from supplementary tables. Genes are given as human symbols even where the study used another organism, and not in the table's order.

Column: Table1.xlsx-Sheet1-Table_S1_Details_of_necroptosis-related_genes
Caption: Click here for additional data file
Genes (67): ALK, APP, ATRX, AXL, BACH2, BCL2, BCL2L11, BNIP3, BRAF, CASP8, CD40, CDKN2A, CFLAR, CYLD, DIABLO, DNMT1, EGFR, FADD, FAS, FASLG, FLT3, GATA3, HAT1, HDAC9, HSP90AA1, HSPA4, ID1, IDH1, IDH2, IPMK, ITPK1, KLF9, LEF1, MAP3K7, MAPK8, MLKL, MPG, MYC, MYCN, OTULIN, PANX1, PLK1, RIGI, RIPK1, RIPK3, RNF31, SIRT1, SIRT2, SIRT3, SLC39A7, SPATA2, SQSTM1, STAT3, STUB1, TARDBP, TERT, TLR3, TNF, TNFRSF1A, TNFRSF1B, TNFRSF21, TNFSF10, TRAF2, TRIM11, TSC1, USP22, ZBP1
